Gene lists read by software from the paper's tables and supplementary files (Rummagene). Names were converted to human gene symbols, whatever the organism studied; row order is not kept.

Genes (48): ADIRF, AHDC1, ASIC2, CARMIL3, CCDC197, CCRL2, CDC42EP1, CIMAP1A, CNTNAP1, DLGAP1, DRC7, DUSP29, EPN3, FAM3D, FEZ1, GJA8, GPR179, HCFC1R1, ITGA10, ITIH6, KLHL26, LIF, MAN2B2, MIIP, MPL, MXD3, NHEJ1, NT5DC3, OPTC, PDZK1, PHYKPL, PIGH, PRLH, PRX, PYY, RAB44, RBSN, RECQL4, SERPINA1, SHISA5, SLC35H1, TAPBPL, TIMP3, TMEM175, TREM2, TREX1, TSPAN17, UNC119
Column: 13148_2021_1003_MOESM6_ESM.xlsx-A_Promoters-ID
Caption: globally demethylated genome, we assessed common 200 bp windows at all stages (D28, D32, D3**6**)  Additional file 6: Genomic elements included in female PMRs, including their levels of methylation in each sample and their overlap with blastocyst and oocyte-sperm PMRs. The following tabs are included: (A) Promoters, (B) CGIs, (C) Exons, (D) Introns, (E) SINEs, (F) LINEs, (G) LTRs, and (H) Genes. Tab (D) includes information about the position of the intron, tabs (E), (F), and (G) include the subtype of the element, and tab (H) includes the possible coincidence of a feature in male PMRs

Genes (506): ABCA4, ABCC2, ABR, ABTB3, ACOXL, ACSS1, ACTN4, ADAM11, ADAM12, ADAMTS2, ADAMTSL4, ADCYAP1R1, ADGRB1, ADGRD1, ADIRF, ADORA2A, AFAP1, AFDN, AHDC1, AIG1, AJAP1, ALOX15, AMOTL1, ANGPT4, ANKRD24, ANKRD33B, ANKRD6, ANKS1A, ANO1, ANTXR1, APC2, ARHGAP24, ARHGAP26, ARHGEF10L, ARHGEF19, ARNT2, ASB18, ASB2, ASIC2, ASTN1, ASTN2, ATG4D, ATP2A1, ATP2B2, ATP6V0D1, ATP8A2, ATP9A, ATRIP, ATXN7L1, B3GALT5, BABAM2, BAMBI, BICDL2, BLTP3A, BNC2, BPIFC, BRSK2, C10orf105, C1QTNF7, C2, C3orf18, CABIN1, CABP1, CACNA1E, CACNA2D2, CADM1, CALN1, CAMTA1, CARM1, CARMIL3, CASZ1, CATSPER3, CAV3, CBL, CCDC40, CCDC62, CCL22, CCL4, CCRL2, CD79A, CDC42EP1, CDHR2, CDYL2, CEACAM20, CELF4, CEMIP, CFAP65, CFAP74, CHAT, CHD3, CHN2, CHST11, CIC, CLCA1, CLCN4, CLEC16A, CLU, CNTNAP1, COL13A1, COL16A1, COL23A1, COLEC12, COQ8A, CORO2A, CPLX2, CPNE7, CPSF4L, CRACD, CRACR2A, CREB3L3, CREB5, CRNN, CSMD1, CSMD2, CTIF, CYP26B1, CYP2B6, D2HGDH, DAAM2, DDX18, DEF8, DHX35, DIDO1, DIPK2B, DISP3, DLGAP1, DLGAP4, DOCK11, DOCK2, DOCK9, DRAXIN, DRC11L, DRC7, DST, DTX2, DUSP22, DUSP29, EFHD2, EFR3B, EHF, EIF4E2, EMID1, EML1, ENO1, ENOSF1, ENOX1, EPHB2, EPN3, EVI5L, FADS1, FAM20C, FAM3D, FAM53B, FBLN2, FBXL19, FGD5, FGF1, FGF18, FLACC1, FLNB, FLVCR2, FOSL2, FOXN1, FSTL4, GABBR1, GAK, GALNT2, GBGT1, GDF10, GDPD3, GEMIN4, GJA8, GLI2, GMDS, GNA14, GNAI2, GNAO1, GPC4, GPR179, GPR55, GRB10, GRIA3, GRID1, GRIK3, GRIK4, GRIP2, GRM4, GSG1L, GTF2IRD1, HACD2, HADH, HCN4, HDAC6, HEMK1, HIP1R, HNF1B, HOMER2, HOMEZ, HS6ST1, HUWE1, HYAL2, IL12B, IL21R, ILF3, INPP5J, IQSEC1, IQSEC2, IQSEC3, ITGB1, ITGB5, ITPKB, JAZF1, KCNAB2, KCND3, KCNIP1, KCNJ13, KCNJ5, KCNQ1, KCNQ3, KCNQ4, KDM6B, KIF26B, KIFC3, KIRREL1, KIRREL3, KLHL26, KRI1, KSR2, LAMA3, LAMB3, LCP2, LDB2, LGALS2, LHFPL4, LIF, LINGO1, LMAN1L, LMX1B, LRFN2, LRRC14, LRRC24, LRRC8A, LYRM9, M1AP, MAD1L1, MAN1C1, MAN2B2, MAP3K15, MAP7D2, MAPK3, MAPKAP1, MARCHF4, MARK4, MBP, MCAM, MEGF11, MEIOSIN, MELTF, MGAT1, MGAT5B, MGMT, MICAL2, MIER2, MLXIP, MMP28, MN1, MPL, MRM1, MS4A10, MSI2, MTHFR, MTOR, MTRES1, MTURN, MTUS2, MYCBPAP, MYH14, MYLK, MYLK3, MYLK4, MYO18B, MYO1H, N4BP1, NAV1, NDEL1, NEURL1, NFAM1, NGEF, NGRN, NHEJ1, NHSL2, NLRC5, NNAT, NOS2, NOTCH3, NOTCH4, NPHP4, NPSR1, NSDHL, NTM, NUBP1, NUDT8, NUDT9, NUMA1, NXN, ODC1, ODF2L, OLFM2, OPHN1, OPTC, OSBP2, OXTR, P3H1, P4HA2, PACSIN2, PADI3, PAFAH1B3, PAK3, PARN, PCDH1, PCSK9, PDE2A, PDGFRB, PDLIM4, PDZK1, PECAM1, PELI3, PEPD, PHYHD1, PHYKPL, PITPNM3, PKD2L1, PLAC1, PLEKHB1, PLEKHH1, PLPP4, PLXNA2, PLXNA4, PON2, PPARD, PPFIBP2, PPM1H, PPP1R3E, PPP2R1B, PRKAG2, PRKCA, PRLH, PRMT8, PROSER2, PTGIS, PTGS1, PTK2B, PYY, RAB11FIP4, RAB44, RALGAPA2, RAPGEF1, RASGEF1A, RASGEF1B, RASGRF1, RASGRP4, RASSF5, RBFOX1, RBM8A, RBMS3, RBPMS2, RECQL5, RGS6, RIC8A, RIMBP2, RNF123, RNF144A, RNFT2, RORC, RSPO4, SAAL1, SACK1A, SACK1G, SARDH, SASH1, SCN10A, SCN8A, SCUBE1, SEPTIN9, SEZ6L, SH3KBP1, SH3PXD2A, SH3PXD2B, SHANK2, SHH, SHISA5, SHQ1, SIL1, SLC16A1, SLC24A3, SLC24A4, SLC27A4, SLC29A1, SLC35H1, SLC47A1, SLC5A10, SLC7A9, SLCO2A1, SLCO3A1, SLFNL1, SMIM31, SMYD2, SNCB, SORBS1, SORCS2, SORL1, SOX13, SOX8, SPATC1, SPNS2, SPOCD1, SPRYD3, SPSB4, SPTB, SSC4D, ST3GAL4, STARD10, STARD8, STK32B, STK35, STK40, STRC, STX18, STX3, STYXL1, SULF2, SV2B, SYNDIG1, SYNPO2, SYT7, TCF15, TCF3, TCF7L2, TECR, TENM4, TEX11, TG, THEMIS2, THOC6, TIMP3, TMC5, TMCO4, TMEM131L, TMEM175, TMEM181, TMEM184B, TMEM63A, TMEM63C, TMEM8B, TMPRSS13, TMPRSS4, TNFSF10, TNIP1, TNS2, TP53RK, TREM2, TREML1, TREX1, TSC22D3, TSPAN17, TSPAN18, TTC39A, TTC7A, TTC7B, TTF2, TTLL13, UNC119, USH1C, UST, VAMP1, VIL1, VIPR2, VPS26B, VRTN, VSNL1, VSTM2L, VSTM4, VWF, WDR86, WFDC1, WHRN, WNT7B, WSCD1, XPNPEP2, XYLT1, YIPF1, ZBTB7C, ZC3H3, ZC3HAV1, ZCCHC24, ZDHHC18, ZER1, ZFPM1, ZMAT4, ZMIZ1, ZNF185, ZNF362, ZNF423, ZNF648, ZNF710, ZNRF1
Column: 13148_2021_1003_MOESM6_ESM.xlsx-H_Genes-ID

Genes (74): ACCS, ACTL6B, ADGRB2, AKR7A2, BABAM2, BMPR1B, C11orf86, C22orf31, C3orf18, CATSPER2, CHADL, CHI3L1, CRHR1, CYP1A1, DIRAS1, DOK2, DTX4, EPHX1, ERG28, GALNT16, GFOD2, GNL2, GUCA2B, KCNC4, KIF15, KLHDC7A, L3MBTL2, LCP2, LEFTY2, MBD6, MRPS18A, MYBPHL, MYO18B, NAALADL1, NCAM1, NPY, OAZ1, PCP4, PHACTR3, PICK1, PLCB3, PRTN3, PSORS1C2, PSTPIP1, PYY, QRFP, RAB15, RARG, ROBO4, RRAD, S100A14, SEC22C, SEMA4A, SERPINA1, SERPINE1, SHD, SIL1, SIX5, SLC4A9, SLC5A5, SLC6A6, SNRPD3, SOCS7, SPAAR, SPAG5, SULT1C4, SWAP70, TIGD3, TMEM106A, TMT1B, TRARG1, TREM2, TSLIG2, TYROBP
Column: 13148_2021_1003_MOESM5_ESM.xlsx-A_Promoters-ID
Caption: D36, D39, and D42 for each sex, and selected those regions showing methylation of **5**  Additional file 5: Genomic elements reported for male PMRs including their levels of methylation in each sample and their overlap with blastocyst and oocyte-sperm PMRs. The following tabs are included: (A) Promoters, (B) CGIs, (C) Exons, (D) Introns, (E) SINEs, (F) LINEs, (G) LTRs, and (H) Genes. Tab (D) includes information about intron position, tabs (E), (F), and (G) include the element subtype, and tab (H) includes the possible coincidence of a feature in female PMRs

Genes (639): ABCD3, ABHD12, ABHD14B, ABR, ABTB2, ACAN, ACCS, ACKR2, ACP7, ACSS1, ACTL6B, ACTN4, ADAMTS2, ADCK1, ADD1, ADGRB2, ADGRG5, AFAP1L1, AGO2, AJAP1, AKR7A2, ALDOC, ALOX15, ALPK2, ALX4, ANKMY1, ANKRD24, ANKRD52, ANKS6, ANO1, APBA1, ARHGAP10, ARHGAP22, ARHGAP25, ARHGEF4, ARID3B, ARVCF, ASAP2, ASAP3, ASPNAT, ASTL, ASTN1, ASTN2, ATL3, ATP2B2, ATP8B4, AVPI1, BABAM2, BAIAP2, BCAR1, BCL11A, BCR, BPIFB1, BPIFC, C11orf86, C16orf86, C22orf31, C3orf18, C6orf132, C8orf74, CA12, CA7, CACHD1, CACNA1C, CACNA1E, CACNA2D2, CACNA2D4, CACNG3, CAMK1G, CAMKK2, CAMTA1, CANT1, CAPN13, CARD11, CARMIL3, CARNS1, CATSPER1, CATSPER2, CBL, CC2D2A, CCDC197, CCDC62, CCDC9, CCKAR, CCNJL, CD5, CD74, CD9, CD93, CDC42BPG, CDH13, CDH16, CDH22, CDH4, CDHR2, CDYL2, CELF3, CELF4, CEMIP, CENPS, CERCAM, CFAP251, CFAP77, CFAP99, CHADL, CHD3, CHD5, CHI3L1, CHST11, CHST8, CIPC, CLDN4, CLEC3B, CLIC5, CLMN, CLU, CNIH3, CNTN2, COL13A1, COL15A1, COL16A1, COL23A1, COL5A1, COMT, CORO2A, CORO2B, COX10, CPLX2, CPNE7, CRACR2A, CRB2, CRHR2, CRISPLD2, CRTAC1, CRY2, CSPG4, CTIF, CYP1A1, CYTH3, DAAM2, DCST1, DDB2, DENND1A, DGKD, DHX37, DIO1, DIP2C, DISP3, DLG2, DLGAP4, DLL4, DNAJC11, DNALI1, DRC11, DTX4, DUS2, ECE1, EDAR, EIF4A1, EML6, EPB41L5, EPHB1, EPHB2, EPHX1, EPS15L1, ERC2, ERG28, ERGIC1, ESR2, ESRRB, ETNK2, EVL, EVPL, EXT2, EYA2, FA2H, FADS3, FAM135B, FAM167A, FAM53B, FAM78A, FARP2, FARS2, FAT3, FBLN1, FGD2, FGF1, FGGY, FGR, FHAD1, FHDC1, FHL2, FHOD3, FKBP6, FLT1, FLT4, FNBP1, FRAS1, FREM2, FRMPD2, FSTL4, GABRP, GALNT2, GAS7, GASK1A, GATA4, GATB, GBX1, GCC2, GCNT4, GDPD5, GFAP, GFOD2, GFRA2, GIT1, GLI2, GLP1R, GMDS, GNAI2, GNL2, GPR152, GPR37L1, GPRC5B, GRAMD1B, GRID1, GRIK3, GRIK4, GRIP2, GRM4, GUCA2B, GUCD1, HAUS2, HCN4, HCST, HDAC4, HEMK1, HHAT, HIP1R, HIPK2, HIVEP1, HLA-DOA, HMCN2, HOMER2, HPCAL4, HS3ST2, IGSF21, IGSF9B, IL16, IL2RB, IMPA2, INTS3, IP6K3, IQSEC1, IQSEC3, ITGA3, ITGA9, ITGAX, ITGB7, ITPK1, ITPR3, JAKMIP1, JARID2, JAZF1, JDP2, KCNB1, KCNC4, KCNG2, KCNJ5, KCNK12, KCNK5, KCNMA1, KCNMB1, KCNQ1, KDM4B, KDM6B, KIAA1143, KIAA1549L, KIAA2012, KIF16B, KIF18B, KIF19, KIRREL1, KIRREL2, KIRREL3, KLF13, KLHDC7A, KRT7, KRT80, LAMA3, LCP2, LDB2, LEFTY2, LHX4, LIMCH1, LIMS2, LIPC, LMCD1, LMNA, LPIN2, LRFN2, LRP8, LRSAM1, LRTM2, LTBR, LYPD5, MACROD1, MAN2B2, MAP2K3, MAP3K9, MAPK13, MARCHF10, MARCHF4, MARK2, MBD6, MCAM, MCF2L, MCOLN1, MED16, MEGF11, MEIOSIN, MINK1, MLLT1, MLPH, MLXIP, MMP9, MROH1, MRPS18A, MRTO4, MT1A, MTARC2, MTCL2, MTHFSD, MVB12B, MYBPH, MYBPHL, MYL2, MYO18B, MYO9B, MYT1, NAV1, NAV2, NBEA, NCAM1, NCF4, NCKAP5L, NCOR2, NDFIP1, NDRG1, NDRG4, NECTIN1, NEK6, NEURL1, NEURL3, NFASC, NFATC2, NGEF, NHEJ1, NHLRC3, NID1, NLRC5, NLRP9, NOD1, NOS2, NOS3, NOTCH3, NPHP4, NPSR1, NPTX1, NPY, NRIP3, NSF, NTM, NTRK3, NTSR1, NUDT8, NWD1, NXN, OAZ1, OCLN, OSBP2, OTOG, P4HA2, PACSIN1, PACSIN3, PALM, PAPPA2, PARD6G, PARVA, PAX5, PCBP4, PCSK6, PDE4A, PDE6A, PDLIM4, PEAK1, PEAK3, PEBP4, PECAM1, PGM5, PGPEP1L, PHACTR3, PHF21B, PHGDH, PI4KB, PICK1, PITPNM2, PLA2G4F, PLCB3, PLCD3, PLCG2, PLCH2, PLCL2, PLXDC1, PLXNA1, PLXNA4, PMEPA1, PON2, POU2F3, PPL, PPM1F, PPP1R14C, PPP1R16B, PRCC, PRDM11, PRKCA, PRKCD, PRKCQ, PRKCZ, PRMT8, PRTN3, PRXL2A, PSAP, PSD2, PSORS1C2, PSTPIP1, PTGIS, PTK2, PTPN6, PTPRJ, PTPRU, PVALB, PYCR1, PYGB, QRFP, RAB11FIP5, RAB15, RAB31, RAB3GAP2, RAC2, RADIL, RALGPS1, RARG, RASAL3, RASGRF1, RBFOX3, RBM20, RBM47, RDH13, RECQL5, RETN, REV1, RGL1, RGS16, RIMS3, RIN3, RNF157, ROBO3, RPH3AL, RPN1, RRAD, RSAD1, RSPH9, RUBCNL, RUNX3, S100A14, SACK1C, SAMD4A, SBNO2, SCARA3, SCARA5, SCMH1, SCN10A, SCNN1B, SCUBE1, SDK2, SEC14L3, SEC22C, SEC31A, SELENBP1, SEMA4A, SEMA5B, SEMA6C, SERPINE1, SEZ6L, SFXN5, SH2B2, SH3GL1, SH3PXD2A, SHANK2, SHD, SHISA7, SHISAL1, SIGLEC1, SIM2, SKAP1, SLC16A8, SLC1A7, SLC22A23, SLC24A3, SLC24A4, SLC27A3, SLC34A1, SLC3A1, SLC4A9, SLC5A5, SLC66A2, SLC6A6, SLC8A3, SLCO4A1, SLIT3, SMAD6, SMG6, SNX29, SNX30, SOCS7, SORBS1, SORCS2, SORCS3, SOST, SPACA3, SPNS2, SPOCK1, SPOCK2, SPOCK3, SRGAP3, SRRM4, SSBP3, SSBP4, ST18, ST6GALNAC1, STAG3, STK24, STK32C, SULF2, SULT1C4, SUSD6, SYN2, SYNDIG1, SYT17, SYT6, TBC1D22A, TBC1D5, TCERG1L, TCF20, TEAD1, TENM4, TFEB, TFR2, TGFA, TGM3, TIGD3, TIMP4, TMEM106A, TMEM131L, TMEM132C, TMEM132D, TMEM63A, TMIGD2, TMPRSS4, TMT1B, TNK2, TOGARAM2, TONSL, TOP3A, TP53RK, TPD52L1, TPM4, TRABD2B, TRARG1, TREM2, TRERF1, TRIM63, TRPV2, TSC2, TSEN2, TSLIG2, TSPAN10, TSPAN18, TSPAN2, TSPAN9, TSPEAR, TTC21A, TTC39A, TTC7A, TTLL6, TTYH3, TXNDC15, TYROBP, UBAC2, UBE3D, UBTD1, ULK4, UMODL1, UNC5A, UNC5B, UQCC2, URB2, USB1, VARS2, VAT1L, VAV2, VPS35L, VPS8, VRK3, VSIR, VSTM4, VWA5B1, VWC2, VWF, WDR33, WDR90, WHRN, WNT3, WWC1, XKR6, XRRA1, XYLT1, YIPF1, YJEFN3, ZAN, ZDHHC14, ZDHHC8, ZFAT, ZHX3, ZMAT4, ZMIZ1, ZNF516, ZNF536, ZNRF3
Column: 13148_2021_1003_MOESM5_ESM.xlsx-H_Genes-ID

Genes (151): ABHD14B, ABTB2, ACSS1, ADAMTS2, ADD1, ADGRB2, AJAP1, ALDOC, ANKMY1, ANO1, ARHGEF4, ARID3B, ARVCF, ATP8B4, BABAM2, BCAR1, CACHD1, CACNA1E, CAMKK2, CARMIL3, CBL, CCNJL, CDH4, CHD3, CLDN4, CLMN, CLU, COL13A1, COL15A1, COL23A1, CORO2A, CPLX2, CSPG4, CYP1A1, DAAM2, DLGAP4, DLL4, DTX4, EDAR, EIF4A1, EPHX1, ERC2, ETNK2, EVL, FAT3, FGF1, FHL2, FKBP6, FREM2, FSTL4, GAS7, GATA4, GCNT4, GFRA2, GLI2, GPRC5B, GRAMD1B, GRIK3, GUCD1, HDAC4, HIPK2, ITGA9, JAKMIP1, KCNC4, KCNQ1, KLHDC7A, KRT7, LAMA3, LEFTY2, MAPK13, MCAM, MINK1, NAV1, NCAM1, NDRG1, NDRG4, NFATC2, NGEF, NID1, NOTCH3, NRIP3, NXN, OAZ1, OSBP2, PACSIN1, PACSIN3, PDE4A, PECAM1, PHACTR3, PHGDH, PITPNM2, PLCB3, PLCD3, PLCG2, PLXNA4, PMEPA1, PPP1R14C, PPP1R16B, PRKCD, PRKCZ, PRMT8, PTPN6, PYGB, RAB31, RADIL, RASAL3, RBM47, RGS16, RIMS3, RIN3, RPH3AL, RRAD, SCARA5, SCMH1, SEMA4A, SEMA5B, SEMA6C, SH2B2, SH3PXD2A, SHISA7, SLC5A5, SLCO4A1, SORBS1, SORCS2, SORCS3, SOST, SPOCK2, SSBP4, SULF2, SYN2, SYT17, SYT6, TFEB, TGFA, TGM3, TMEM131L, TMEM132C, TMEM63A, TPD52L1, TPM4, TRABD2B, TSPAN9, UNC5B, UQCC2, VAV2, VSIR, VSTM4, WHRN, WNT3, ZAN, ZMIZ1
Column: 13148_2021_1003_MOESM8_ESM.xlsx-SexDetGenes-Mice
Caption: our findings, we evaluated those genes located within all the identified PMRs. Most genes (**8**)  Additional file 8: Summary of the genes identified as persistently methylated in male and female germ cells differentially expressed in mice and bovine embryos during sex determination or coding for different isoforms depending on the sex

Genes (138): ABCA4, ABCC2, ABTB3, ACSS1, ADAM12, ADAMTS2, ADCYAP1R1, AFDN, AJAP1, AMOTL1, ANKRD6, ANO1, APC2, ARHGEF19, ARNT2, BABAM2, CACNA1E, CARMIL3, CBL, CDC42EP1, CHD3, CIC, CLU, COL13A1, COL23A1, COLEC12, COQ8A, CORO2A, CPLX2, CREB5, CSMD1, CYP26B1, DAAM2, DLGAP1, DLGAP4, DOCK2, DOCK9, EFHD2, ENO1, EPN3, FAM20C, FBLN2, FGF1, FGF18, FLNB, FOSL2, FSTL4, GLI2, GPR55, GRB10, GRIK3, GSG1L, GTF2IRD1, HYAL2, ILF3, ITGB5, KCND3, KCNIP1, KCNQ1, LAMA3, LAMB3, M1AP, MAP7D2, MBP, MCAM, MGAT1, MICAL2, MRM1, MTHFR, MYH14, MYLK, MYLK3, NAV1, NGEF, NHSL2, NOTCH3, NXN, ODC1, OSBP2, OXTR, PACSIN2, PAFAH1B3, PAK3, PCSK9, PDE2A, PECAM1, PITPNM3, PLEKHB1, PLEKHH1, PLXNA2, PLXNA4, PPFIBP2, PPP2R1B, PRKAG2, PRMT8, PROSER2, PTK2B, RAB11FIP4, RALGAPA2, RAPGEF1, RASGEF1B, RASGRP4, RASSF5, RBFOX1, RIMBP2, RNF144A, SACK1G, SEPTIN9, SH3PXD2A, SLC16A1, SLC29A1, SLC35H1, SLC5A10, SLCO3A1, SORBS1, SORCS2, SOX13, SOX8, ST3GAL4, STARD10, STYXL1, SULF2, SYT7, TCF3, TECR, TIMP3, TMEM131L, TMEM63A, TMPRSS13, TNIP1, TNS2, VRTN, VSTM4, WHRN, ZBTB7C, ZDHHC18, ZFPM1, ZMIZ1
Column: 13148_2021_1003_MOESM8_ESM.xlsx-SexDetGenes-Unnamed_2

Genes (45): ABCD3, ADAMTS2, CD9, CLMN, CLU, CNIH3, CRTAC1, DAAM2, DLG2, ESR2, EXT2, GALNT2, GAS7, GDPD5, HIPK2, IGSF21, ITGA3, JARID2, KIRREL1, KLHDC7A, LMNA, LRFN2, LRP8, MEGF11, MINK1, MYT1, NCAM1, NEK6, NOTCH3, P4HA2, PACSIN1, PHGDH, PLCG2, PRKCA, PSAP, RBM47, SCARA3, SCUBE1, SEC31A, SKAP1, SLIT3, SPOCK1, SPOCK2, VSTM4, VWA5B1
Column: 13148_2021_1003_MOESM8_ESM.xlsx-SexDetGenes-Bovine

Genes (48): ADAMTS2, ADCYAP1R1, ANKRD6, ATP8A2, CADM1, CLU, DAAM2, EFHD2, EFR3B, EMID1, ENO1, FADS1, FBLN2, FLVCR2, GALNT2, GPC4, HYAL2, ITGB1, ITGB5, KIFC3, KIRREL1, LINGO1, LRFN2, MAN1C1, MEGF11, MYLK, NOTCH3, NUMA1, ODF2L, OLFM2, P3H1, P4HA2, PCDH1, PLAC1, PLEKHB1, PLEKHH1, PRKCA, RASGEF1B, RBMS3, RIMBP2, SASH1, SCUBE1, SH3KBP1, SOX8, STYXL1, SYT7, TIMP3, VSTM4
Column: 13148_2021_1003_MOESM8_ESM.xlsx-SexDetGenes-Unnamed_8

Paper: PMC7860200
